Source: Rummagene, which extracts columns of genes from supplementary tables. Genes are given as human symbols even where the study used another organism, and not in the table's order.

Genes (19): DHX58, EIF2AK2, HERC5, IFI44, IFI44L, IFI6, IFIH1, IFIT1, IFIT2, IFIT3, IFIT5, IFITM3, IFNG, IRF7, ISG15, ISG20, MX2, RIGI, RSAD2
Column: viruses-12-00463.nxml--Gene
Caption: pro-inflammatory cytokine activated HECT and RLD Domain Containing E3 Ubiquitin Protein Ligase 5 (HERC5) (**Table 6**)  The selected differentially expressed transcripts playing a role in innate immune response and host defense to virus in the Control vs. PPRV infected cattle (Cattle PBMC)DDX58IFI6IFIT1IFIH1MX2IFIT3IFNGISG15ISG20RSAD2IFIT5HERC5Mx1IFI44LIFI44IFIT2OAS1XOAS1YDHX58IRF7EIF2AK2IFITM3

Paper: PMC7232496
